Paper: PMC12748951
Gene lists read by software from the paper's tables and supplementary files (Rummagene). Names were converted to human gene symbols, whatever the organism studied; row order is not kept.

Column: 41598_2025_29627_MOESM1_ESM.docx-0-code
Genes (19): FAU, HTR1E, PSMD1, RPS13, RPS15, RPS16, RPS17, RPS18, RPS19, RPS20, RPS21, RPS23, RPS24, RPS25, RPS26, RPS27, RPS28, RPS29, RPS5
